Paper: PMC12776012
Gene lists read by software from the paper's tables and supplementary files (Rummagene). Names were converted to human gene symbols, whatever the organism studied; row order is not kept.

Column: GCH2-10-e00247.nxml-TABLE_2-Subfamily_name
Genes (13): ALK, DDR1, KDR, MET, NGFR, PDGFRB, PTK7, RET, ROS1, RYK, STIM1, STYK1, TIE1
